Paper: PMC10905736
Source: Rummagene, which extracts columns of genes from supplementary tables. Genes are given as human symbols even where the study used another organism, and not in the table's order.

Column: ao3c09411.nxml-Table_3-Unnamed_0
Genes (22): FAS BIRC3 ABCG1 TUBD1 BRIP1 BRCA1 MAP1B MAP4 PDCD10 MYC MAP7 ESR1 CASP9 TP53 ABCC1 STAT1 TNFRSF6B PDCD6 CDK4 RB1 CDK6 ABL1
